Paper: PMC9087269
Gene lists read by software from the paper's tables and supplementary files (Rummagene). Names were converted to human gene symbols, whatever the organism studied; row order is not kept.

Column: fnut-09-872451.nxml--Closet_gene
Caption: Detailed information on the relationship between the selected SNPs and exposures is shown in **Table 1**  Characteristics of SNPs for habitual tea consumption from the GWASLIN28ACTSSRABGAP1LABCG2LINC01470RP11-22806.2AC003075.4AC017060.1PORARNTLSOX6RP11-144023.22RP11-1018J11.1RP11-360A9.3RORACYP1A1CCR10SUGP1RP11-476I15.6AP000282.2ADORA2AAL080243.1
Genes (12): ABCG2, ADORA2A, BMAL1, CCR10, CTSS, CYP1A1, LIN28A, POR, RABGAP1L, RORA, SOX6, SUGP1
